Paper: PMC12484599
Gene lists read by software from the paper's tables and supplementary files (Rummagene). Names were converted to human gene symbols, whatever the organism studied; row order is not kept.

Column: 44298_2025_150_MOESM7_ESM.xlsx-tRNAs-anticodon
Genes (9): CAT, FBN2, GAA, GCA, GGT1, ITGA2B, QPCT, SFXN1, TBX1
